Paper: PMC10232925
Source: Rummagene, which extracts columns of genes from supplementary tables. Genes are given as human symbols even where the study used another organism, and not in the table's order.

Column: SCI2023-7638842.nxml--Gene
Genes (6): SPP1 IL1B BGLAP IL6 GAPDH IL10
